Paper: PMC10918358
Gene lists read by software from the paper's tables and supplementary files (Rummagene). Names were converted to human gene symbols, whatever the organism studied; row order is not kept.

Column: mmc2.docx-2-Gene
Genes (6): ABCG1, CD36, GAPDH, IL6, MMP9, PPARG
